Paper: PMC3411617
Gene lists read by software from the paper's tables and supplementary files (Rummagene). Names were converted to human gene symbols, whatever the organism studied; row order is not kept.

Column: pone.0042445.s001.doc-0-Gene
Caption: genes had coverage over 80%. Details of the SNP coverage evaluation is summarized in **Table S1**  Coverage evaluation of common variant in 60 ER cofactor genes.(DOC)  Click here for additional data file
Genes (47): NRIP1 BRCA1 CALCOCO1 NR0B2 CARM1 NCOR2 SMARCE1 ESR2 NSD1 PRMT1 PPARG NEDD4 TAF1B DDX54 MED13 PPARGC1B DDX5 TRIM24 CCND1 UBE3A PPARGC1A NCOA7 NCOA4 MTA1 PHB2 SNW1 NCOA1 SIAH2 RBFOX2 NEDD8 FOXO1 RBM14 NR2C1 EP300 PELP1 NCOA3 SAFB SHARPIN NR0B1 SUPT6H SMAD4 RPL7 CREBBP SRA1 BAG1 NCOA6 CEBPB
